Paper: PMC4868691
Source: Rummagene, which extracts columns of genes from supplementary tables. Genes are given as human symbols even where the study used another organism, and not in the table's order.

Column: oncotarget-07-5353.nxml--Isozyme
Caption: Human colon cancer cell lines were previously reported to have high levels of PDE**1**  Phosphodiesterase specificity of Pf-2545920 is presented for multiple PDE isoforms for both cGMP and cAMPPDE1APDE2APDE3APDE3BPDE4B2PDE5PDE9APDE10APDE11A
Genes (8): PDE2A, PDE10A, PDE3A, PDE11A, PDE9A, PDE1A, PDE5A, PDE3B
